Paper: PMC4482623 (part 21 of 41)
Source: Rummagene, which extracts columns of genes from supplementary tables. Genes are given as human symbols even where the study used another organism, and not in the table's order.

Column: pone.0130743.s007.xls-Top_5-Unnamed_7
Genes (808): AATF ABCF1 ABT1 ACAD11 ACLY ACP1 ACTR8 ADAM10 ADK ADRM1 AGFG1 ALDH6A1 ALG11 ALG2 ALKBH1 APEH APEX1 APEX2 API5 AQR ARFGAP1 ARFGAP2 ASCC3 ASF1A ASRGL1 ATAD2 ATE1 ATPAF2 ATR ATXN2L BAZ1A BBS1 BCAS2 BCCIP BECN1 BLM BLMH BMS1 BOP1 BRF1 BRIP1 BRIX1 BTAF1 BUD13 BUD23 BUD31 BYSL C1D CACYBP CAND1 CAPN7 CARMIL1 CBS CCNC CCNH CCNO CD2BP2 CDC40 CDC45 CDC5L CDC6 CDC73 CDK7 CDT1 CEBPZ CEPT1 CFL2 CHAF1B CHRAC1 CHTF18 CIAPIN1 CKS1B COPS2 COPS3 COPS4 COPS5 COPS6 COPS7A COPS7B COPS8 CPSF1 CPSF2 CPSF3 CPSF4 CRBN CRCP CRNKL1 CRY1 CRY2 CSE1L CSTF1 CSTF2 CSTF2T CSTF3 CTNNBL1 CTR9 CUL3 CUL4B CUTC CWC15 CWC22 CWC27 DARS2 DBR1 DCAF1 DCAF13 DCAF7 DCPS DDB1 DDX1 DDX17 DDX18 DDX19A DDX23 DDX24 DDX27 DDX41 DDX42 DDX46 DDX47 DDX52 DDX54 DDX56 DET1 DHX15 DHX16 DHX35 DHX38 DHX8 DKC1 DMAP1 DMC1 DNA2 DNAJB11 DNAJC2 DNAJC7 DNAJC8 DONSON DPH1 DR1 DRAP1 DRG1 DSCC1 DSTYK DTD1 DYNLT3 EAPP EBNA1BP2 ECD ECPAS EDF1 EED EEFSEC EFTUD2 EI24 EIF1AD EIF3L EIF6 ELAC2 ELOF1 ELP1 ELP2 ELP3 ELP4 EMG1 ENY2 EPS15L1 ERCC1 ERCC2 ERCC3 ERCC4 ERCC5 ERCC6 ESD ESF1 ESS2 ETHE1 EXO1 EXOSC10 FAM50A FAN1 FANCI FBXO11 FBXW7 FEN1 FERMT2 FLII FOXF2 FRA10AC1 FRG1 FTSJ3 G3BP1 GAR1 GCK GET1 GINS1 GINS2 GINS3 GINS4 GLE1 GLYR1 GNL2 GNL3 GPATCH1 GPKOW GPS1 GRWD1 GTF2A1 GTF2A2 GTF2B GTF2E1 GTF2E2 GTF2F1 GTF2H1 GTF2H2 GTF2H3 GTF2H4 GTF2H5 GTF3C3 GTF3C5 GTPBP10 GTPBP3 GTPBP4 H2AZ1 H4C14 HADH HAT1 HDLBP HEATR1 HIRA HOXA2 HSBP1 HSF1 HSPA4 HSPA5 HTATIP2 HUS1 HUWE1 IFT38 IK ILF2 IMP3 IMP4 ING3 INO80 INO80C INTS10 INTS11 INTS7 INTS9 IPMK IPO11 IPO13 IPO4 IPO5 IPO7 IPO9 IPPK IQGAP1 ISOC2 ISY1 IWS1 JMJD6 KDM5A KIN KPNB1 KRR1 LEO1 LIG1 LIG4 LSM10 LTV1 LUC7L LUC7L3 LYAR MAEA MAK16 MAU2 MCM10 MCM2 MCM3 MCM4 MCM5 MCM6 MCM7 MCM8 MCM9 MCRS1 MDN1 MEAF6 MED10 MED18 MED19 MED21 MED22 MED31 MED6 MED7 MEMO1 METTL1 METTL14 METTL3 MINDY3 MLH1 MLH3 MNAT1 MOCS2 MPHOSPH10 MRE11 MRPS14 MRTO4 MSH2 MSH3 MSH4 MSH5 MSH6 MSRA MTG1 MTMR2 MTREX MUS81 MUTYH MYBBP1A MYCBP MYH7 NAA10 NAA15 NAA20 NAA35 NAA38 NAF1 NAP1L1 NAT10 NCAPD3 NCAPH2 NCLN NDOR1 NEDD8 NF1 NFS1 NFU1 NFX1 NFYB NGDN NHP2 NIP7 NIPBL NKAP NLE1 NMD3 NMRAL1 NOB1 NOC2L NOC3L NOC4L NOL10 NOL6 NOLC1 NOM1 NOP10 NOP14 NOP16 NOP2 NOP53 NOP56 NOP58 NPEPPS NRBP1 NSA2 NSMCE1 NSMCE2 NSMCE4A NUB1 NUBP2 NUDT21 NUFIP1 NUP155 NUP188 NUP205 NUP210 NUP35 NUP42 NUP50 NUP54 NUP58 NUP62 NUP93 OGFOD1 OGG1 OLA1 PA2G4 PABPN1 PAF1 PAFAH1B1 PAK1IP1 PAPOLA PARK7 PASK PATL1 PAXIP1 PBRM1 PCF11 PCIF1 PCNA PDC PDCD2 PDCD5 PDXK PELO PES1 PHF5A PICALM PIN1 PINX1 PIR PISD PLRG1 PMS2 PNKP PNO1 POLA1 POLA2 POLD1 POLD2 POLD3 POLD4 POLE POLE2 POLE3 POLE4 POLH POLI POLK POLR1A POLR1B POLR1C POLR1D POLR1E POLR1H POLR2A POLR2B POLR2D POLR2E POLR2F POLR2G POLR2H POLR2I POLR2J POLR2K POLR2L POLR3A POLR3B POLR3C POLR3D POLR3E POLR3F POLR3G POLR3H POLR3K POP1 POP4 POP5 PPAN PPID PPIE PPIH PPIL1 PPIL2 PPIL3 PPIL4 PPIP5K1 PPP1R7 PPP1R8 PPP3CA PPP6R3 PPT1 PPWD1 PRC1 PRCC PREB PREP PRIM1 PRIM2 PRP4K PRPF18 PRPF19 PRPF3 PRPF31 PRPF38A PRPF39 PRPF4 PRPF40A PRPF6 PRPF8 PRUNE1 PSME1 PSME3IP1 PSMG2 PTPA PTPN23 PUF60 PUM3 PUS1 PUS3 PWP1 PWP2 PYM1 QTRT1 RAB3GAP1 RACK1 RAD1 RAD17 RAD18 RAD23A RAD23B RAD50 RAD51 RAD54B RAD54L RAD9A RAE1 RANBP1 RANBP3 RANGRF RBBP4 RBBP5 RBM17 RBM19 RBM22 RBM25 RBM28 RBM34 RBM39 RBM5 RCC1 RECQL RECQL5 REV1 REV3L REXO2 RFC1 RFC2 RFC3 RFC4 RFC5 RGS7 RIDA RNASEH2A RNASEH2B RNASEH2C RNF10 RNF11 RNF14 RNF20 RNGTT RNMT RPA1 RPA2 RPAP1 RPAP2 RPF1 RPF2 RPL10A RPL15 RPL17 RPL18A RPL21 RPL30 RPL7A RPP30 RPP38 RPP40 RPRD1B RPS16 RPS20 RPS27L RPS5 RRN3 RRP1 RRP12 RRP15 RRP8 RRP9 RRS1 RSL1D1 RSL24D1 RTEL1 RTF1 RUVBL1 RUVBL2 SAE1 SAMHD1 SAP18 SARNP SART3 SBDS SDAD1 SEC24C SELENBP1 SERBP1 SETD1B SETD3 SF1 SF3A1 SF3A2 SF3A3 SF3B1 SF3B2 SF3B3 SF3B4 SF3B5 SGF29 SHPRH SHQ1 SIGMAR1 SIN3A SIRT2 SKIC2 SKIC3 SKIC8 SLC11A2 SLC30A9 SLC4A1AP SLU7 SMARCA4 SMARCA5 SMARCAD1 SMARCAL1 SMARCB1 SMARCC2 SMARCD1 SMC5 SMC6 SMG1 SMG5 SMNDC1 SMU1 SMYD3 SND1 SNIP1 SNRNP200 SNRNP27 SNRNP40 SNRNP70 SNRPC SNRPD1 SNRPD2 SNRPD3 SNRPE SNRPF SNRPG SNU13 SNW1 SRCAP SRP19 SRPK2 SRRT SSB SSRP1 SSU72 STAG3 STAP1 STIP1 STK38L STRN3 SUB1 SUPT16H SUPT3H SUPT4H1 SUPT5H SUPT6H SUPV3L1 SURF6 SUZ12 SYAP1 SYF2 SYMPK SYVN1 TAF1 TAF10 TAF11 TAF12 TAF13 TAF2 TAF5 TAF6 TAF7 TAF7L TAF8 TARBP1 TARDBP TATDN1 TBC1D2 TBCA TBL3 TBP TCEA1 TCERG1 TCF25 TDP1 TELO2 TENT4B TERT TFIP11 THOC1 THOC2 THOC3 THOC5 THOC6 THOC7 THYN1 TIMELESS TIPIN TMEM115 TMEM97 TMF1 TNPO3 TOP1 TOP2A TOP3A TP53RK TRIP12 TRIP13 TRIP4 TRMT5 TRMT6 TRMT61A TRRAP TSEN2 TSEN34 TSFM TSN TSNAX TSR1 TTC5 TXN2 TXNDC9 TXNL1 TXNL4A TXNL4B U2AF1 U2AF2 UBA2 UBA3 UBA5 UBE2I UBE3C UBLCP1 UBR2 UBR4 UBXN6 UCHL3 UFM1 UNG UPF3A UPRT URB1 USP39 UTP11 UTP14A UTP15 UTP18 UTP20 UTP23 UTP3 UTP4 UTP6 VIRMA VPS72 WBP4 WDFY3 WDHD1 WDR12 WDR18 WDR26 WDR3 WDR36 WDR4 WDR43 WDR48 WDR55 WDR74 WDR75 WDR82 WDR83 WRAP53 WRNIP1 XAB2 XPA XPC XPO4 XPO6 XPO7 XPOT XRCC5 XRCC6 YEATS4 ZC3H14 ZC3H15 ZC3HC1 ZCCHC8 ZCRB1 ZMAT2 ZNF207 ZNF593 ZNF622 ZNF830 ZRANB2

Column: pone.0130743.s007.xls-Top_5-Unnamed_9
Genes (804): A2M ABL1 ACIN1 ACTA1 ACTB ACTG1 ACTN1 ADRB2 AGO2 AGO4 AHCYL1 AIFM1 AKT1 ALB ALYREF AMFR ANXA7 AP2M1 APBB1 APC APOA1 APP AR ARRB1 ARRB2 ATF2 ATM ATN1 ATP4A ATP5F1A ATP5F1B ATP6V1B1 ATR ATXN1 ATXN3 ATXN7 AURKA AURKB BAG3 BAG6 BARD1 BCL2 BCL2L1 BCL6 BIRC2 BLM BMI1 BRCA1 BTK BTRC C1QBP CACNA1A CALCOCO2 CALM1 CALR CALU CAMK1 CAND1 CANX CAPN1 CARM1 CASP10 CASP3 CASP8 CAV1 CBL CBX1 CBX3 CBX4 CBX5 CBX8 CCAR2 CCDC85B CCNA2 CCNB1 CCND1 CCNE1 CCT2 CCT3 CCT4 CCT5 CCT6A CCT7 CCT8 CD2AP CD4 CD81 CDC20 CDC27 CDC37 CDC42 CDC5L CDH1 CDK1 CDK2 CDK4 CDK5 CDK6 CDK8 CDK9 CDKN1A CDKN2A CEBPA CEBPB CEP126 CFTR CHD3 CHD4 CHUK CLN3 CLNS1A CLTC CLU COIL COPS2 COPS4 COPS5 COPS6 CREB1 CREBBP CRK CRMP1 CSE1L CSK CSNK1A1 CSNK1E CSNK2A1 CSNK2A2 CSNK2B CTBP1 CTBP2 CTNNB1 CTTN CUL1 CUL2 CUL3 CUL4A CUL4B CUL5 DAXX DCUN1D1 DCX DDA1 DDB1 DDX1 DDX17 DDX21 DDX3X DDX5 DHX15 DHX9 DISC1 DLG4 DNAJA1 DNMT1 DYNC1H1 DYNLL1 E2F1 ECPAS ECT2 EED EEF1A1 EEF1D EEF1G EEF2 EEF2K EFTUD2 EGFR EHMT2 EIF2AK2 EIF3A EIF3C EIF3E EIF3I EIF4A1 EIF4A3 EIF6 ELAVL1 ELOB ELOC EMD ENO1 EP300 EPAS1 EPRS1 EPS15 ERBB2 ERBIN ERVW-1 ESR1 ESR2 EWSR1 EZH2 EZR FAF1 FAF2 FANCA FASLG FAU FBL FBXO25 FBXO6 FBXW7 FKBP8 FLNA FLOT1 FN1 FOS FUS FXR2 FYN FZR1 G3BP1 GADD45A GAPDH GFI1B GNAI2 GNB1 GNL3 GRB2 GRK2 GRK5 GSK3B GTF2I H1-2 H2AC20 H2AX H2BC21 H3-3A H3-4 H3C1 H3C14 H4C1 H4C16 HCFC1 HDAC1 HDAC11 HDAC2 HDAC3 HDAC4 HDAC5 HDAC6 HDAC7 HDAC8 HDAC9 HDGF HECW2 HGS HIF1A HMGA1 HNRNPA0 HNRNPA1 HNRNPA2B1 HNRNPA3 HNRNPC HNRNPD HNRNPDL HNRNPF HNRNPH1 HNRNPH3 HNRNPK HNRNPL HNRNPM HNRNPR HNRNPU HNRNPUL1 HOXA1 HSF1 HSP90AA1 HSP90AB1 HSP90B1 HSPA1A HSPA1B HSPA1L HSPA4 HSPA5 HSPA8 HSPA9 HSPB1 HSPD1 HTT HUWE1 IARS1 ICAM1 IGBP1 IGSF8 IKBKB IKBKG IL7R ILF2 ILF3 ILK IMMT INPPL1 IQCB1 IQGAP1 IRAK1 ISG15 ITCH ITGA4 ITSN1 ITSN2 JAK1 JAK2 JUN JUP KAT2A KAT2B KAT5 KDM1A KEAP1 KHDRBS1 KMT2A KPNA2 KPNB1 KRT18 KRTAP4-12 LAMTOR3 LATS1 LATS2 LCK LIG4 LMNA LNX1 LRIF1 LRRK2 LUC7L2 LYN MAGEA11 MAGOH MAP1LC3A MAP1LC3B MAP3K5 MAP3K7 MAPK1 MAPK13 MAPK14 MAPK3 MAPK6 MAPK8 MAPK9 MBP MCM2 MCM3 MCM6 MCM7 MDC1 MDFI MDM2 MED1 MED26 MED28 MED31 MEPCE MGMT MLH1 MME MMS19 MRE11 MRPL58 MSH2 MSN MTA2 MTOR MYBBP1A MYC MYH9 NBR1 NCOA1 NCOA3 NCOA6 NCOR1 NCOR2 NCSTN NDRG1 NEDD4 NEDD4L NEDD8 NFKB1 NFKBIA NHERF1 NIF3L1 NONO NOP2 NOP56 NOP58 NOS2 NOTCH1 NPM1 NR3C1 NR4A1 NRF1 NSD2 NUB1 NUCLEOLIN NUDT21 NXF1 OXSR1 P4HB PA2G4 PABPC1 PAK1 PAN2 PARP1 PAXIP1 PBK PCBP1 PCK1 PCNA PDCD6IP PDIA3 PFDN1 PHB1 PHB2 PHKG2 PIAS1 PIAS4 PIK3R1 PIK3R2 PIN1 PKM PLCG1 PLK1 PLSCR1 PML POLR2A POLR2B POLR2C POLR2E POT1 PPARG PPP1CA PPP1CC PPP2CA PPP2CB PPP2R1A PRDX1 PRKAA1 PRKACA PRKACB PRKAR1A PRKCA PRKCD PRKCZ PRKDC PRKN PRMT1 PRMT5 PRMT6 PRPF19 PRPF3 PRPF40A PRPF6 PRPF8 PSEN1 PSMA1 PSMA2 PSMA3 PSMA4 PSMA5 PSMA6 PSMA7 PSMB1 PSMB2 PSMB3 PSMB4 PSMB5 PSMC1 PSMC2 PSMC3 PSMC4 PSMC5 PSMC6 PSMD1 PSMD11 PSMD12 PSMD13 PSMD2 PSMD3 PSMD4 PSMD7 PSMD8 PSME3 PTBP1 PTEN PTK2 PTN PTPN11 PUF60 RAC1 RACK1 RAD21 RAD23A RAD23B RAE1 RAF1 RAN RANBP2 RANBP9 RANGAP1 RARA RB1 RBBP4 RBBP7 RBL1 RBM14 RBM39 RBMX RBX1 RELA RHOA RIOK2 RNF11 RNF2 RNPS1 RPA1 RPA2 RPL10 RPL10A RPL10L RPL11 RPL12 RPL13 RPL14 RPL15 RPL17 RPL18 RPL18A RPL19 RPL21 RPL22 RPL23 RPL23A RPL24 RPL27 RPL27A RPL29 RPL3 RPL30 RPL31 RPL32 RPL35 RPL36 RPL37A RPL38 RPL4 RPL5 RPL6 RPL7 RPL7A RPL8 RPL9 RPLP0 RPLP1 RPLP2 RPS10 RPS11 RPS12 RPS13 RPS14 RPS15 RPS15A RPS16 RPS17 RPS18 RPS19 RPS2 RPS20 RPS21 RPS23 RPS24 RPS25 RPS26 RPS27 RPS27A RPS27L RPS28 RPS29 RPS3 RPS3A RPS4X RPS5 RPS6 RPS6KA1 RPS7 RPS8 RPS9 RPSA RUVBL1 RUVBL2 RXRA RYK S100A9 SAFB SAP18 SART1 SERBP1 SERPINH1 SET SETDB1 SF1 SF3A1 SF3A2 SF3B1 SF3B2 SF3B3 SF3B4 SFN SFPQ SH3KBP1 SHC1 SIAH1 SIN3A SIRT1 SIRT2 SIRT3 SIRT5 SIRT7 SKIL SKP1 SKP2 SLC25A3 SLC25A5 SMAD1 SMAD2 SMAD3 SMAD4 SMAD7 SMAD9 SMARCA2 SMARCA4 SMARCA5 SMARCAD1 SMARCB1 SMARCC1 SMARCC2 SMARCD1 SMARCE1 SMC1A SMC3 SMN1 SMURF1 SMURF2 SNCA SND1 SNRNP200 SNRNP70 SNRPA1 SNRPB SNRPD1 SNRPD2 SNRPD3 SNTA1 SNU13 SNW1 SOX2 SP1 SPP1 SPTAN1 SPTBN1 SQSTM1 SRC SRPK1 SRPK2 SRRM1 SRRM2 SRSF1 SRSF2 SRSF3 SRSF5 SRSF7 SSBP1 SSRP1 STAT1 STAT3 STK24 STK25 STK26 STK3 STK4 STUB1 SUMO1 SUMO2 SUMO3 SUMO4 SUPT16H SUPT5H SUV39H1 SUZ12 SYK SYNCRIP TAB1 TAB2 TADA2A TAF9 TARDBP TAT TBK1 TBP TCERG1 TCF3 TCP1 TERF1 TERF2 TERF2IP TFAP4 TGFBR1 THRA THRAP3 TINF2 TK1 TLE1 TNFRSF1A TOLLIP TOP1 TP53 TP53BP1 TP53RK TP63 TP73 TPR TRAF2 TRAF3 TRAF6 TRIM27 TRIM28 TRIP13 TRRAP TSC22D1 TSG101 TSR1 TUBA1A TUBA1B TUBA1C TUBB TUBB2A TUBB3 TUBB4B TUFM U2AF1 U2AF2 UBA1 UBASH3B UBC UBD UBE2D1 UBE2D2 UBE2D3 UBE2D4 UBE2E1 UBE2E3 UBE2H UBE2I UBE2K UBE2L3 UBE2N UBE3A UBL4A UBQLN1 UBQLN4 UBR5 UBXN1 UBXN7 UCHL5 UNC119 UPF1 UPF2 USP11 USP15 USP2 USP39 USP4 USP7 USP9X UTP14A VAV1 VCAM1 VCL VCP VDR VHL VIM VKORC1 VTN WDR48 WDR5 WDR77 XIAP XPO1 XRCC5 XRCC6 XRN1 YAP1 YBX1 YBX3 YWHAB YWHAE YWHAG YWHAH YWHAQ YWHAZ YY1 ZBTB16 ZNRD2

Column: pone.0130743.s007.xls-Top_5-Unnamed_10
Genes (803): A2M ABL1 ACACA ACIN1 ACTA1 ACTB ACTG1 ACTN1 ADRB2 AGO4 AHCYL1 AIFM1 AKT1 ALB ALYREF AMFR ANXA7 AP2M1 APBB1 APC APP AR ARRB1 ARRB2 ATF2 ATM ATN1 ATP5F1A ATP5F1B ATP6V1B1 ATP6V1B2 ATR ATXN1 ATXN3 ATXN7 AURKA AURKB BAG3 BAG6 BARD1 BCL2 BCL2L1 BCL6 BIRC2 BMI1 BRCA1 BTK BTRC C1QBP CACNA1A CALCOCO2 CALM1 CALR CALU CAMK1 CAND1 CANX CARM1 CASP3 CASP8 CAV1 CBL CBX1 CBX3 CBX4 CBX5 CBX8 CCAR2 CCDC85B CCNA2 CCNB1 CCND1 CCNE1 CCT2 CCT3 CCT4 CCT5 CCT6A CCT7 CCT8 CD2AP CD4 CD81 CDC20 CDC27 CDC37 CDC42 CDC5L CDH1 CDK1 CDK2 CDK4 CDK5 CDK6 CDK8 CDK9 CDKN1A CDKN2A CEBPA CEBPB CEP126 CFTR CHD3 CHD4 CHUK CLN3 CLNS1A CLTC CLU COIL COPS2 COPS4 COPS5 COPS6 CREB1 CREBBP CRK CRMP1 CSE1L CSK CSNK1A1 CSNK1E CSNK2A1 CSNK2A2 CSNK2B CTBP1 CTBP2 CTNNB1 CTTN CUL1 CUL2 CUL3 CUL4A CUL4B CUL5 DAXX DCUN1D1 DDA1 DDB1 DDX1 DDX17 DDX21 DDX3X DDX5 DHX15 DHX9 DISC1 DLG4 DNAJA1 DNMT1 DYNC1H1 DYNLL1 E2F1 ECPAS ECT2 EED EEF1A1 EEF1D EEF1G EEF2 EEF2K EFTUD2 EGFR EHMT2 EIF2AK2 EIF3A EIF3C EIF3E EIF3I EIF4A1 EIF4A3 EIF6 ELAVL1 ELOB ELOC EMD ENO1 EP300 EPAS1 EPRS1 EPS15 ERBB2 ERVW-1 ESR1 ESR2 EWSR1 EZH2 EZR FAF1 FAF2 FANCA FASLG FAU FBL FBXO25 FBXO6 FBXW7 FKBP8 FLNA FLOT1 FN1 FOS FUS FXR2 FYN FZR1 G3BP1 GADD45A GAPDH GFI1B GNB1 GNL3 GRB2 GRK2 GRK5 GSK3B GTF2I H1-2 H2AC20 H2AX H2BC21 H3-3A H3-4 H3C1 H3C14 H4C1 H4C16 HCFC1 HDAC1 HDAC11 HDAC2 HDAC3 HDAC4 HDAC5 HDAC6 HDAC7 HDAC8 HDAC9 HDGF HECW2 HGS HIF1A HMGA1 HNRNPA0 HNRNPA1 HNRNPA2B1 HNRNPA3 HNRNPC HNRNPD HNRNPDL HNRNPF HNRNPH1 HNRNPH3 HNRNPK HNRNPL HNRNPM HNRNPR HNRNPU HNRNPUL1 HSF1 HSP90AA1 HSP90AB1 HSP90B1 HSPA1A HSPA1B HSPA1L HSPA4 HSPA5 HSPA8 HSPA9 HSPB1 HSPD1 HTT HUWE1 IARS1 ICAM1 IGBP1 IGSF8 IKBKB IKBKG IL7R ILF2 ILF3 ILK IMMT INPPL1 IQCB1 IQGAP1 IRAK1 ISG15 ITCH ITGA4 ITSN1 ITSN2 JAK1 JAK2 JUN JUP KAT2A KAT2B KAT5 KDM1A KEAP1 KHDRBS1 KMT2A KPNA2 KPNB1 KRT18 KRTAP4-12 LAMTOR3 LATS1 LATS2 LCK LIG4 LMNA LNX1 LRIF1 LRRK2 LUC7L2 LYN MAGEA11 MAGOH MAP1LC3A MAP1LC3B MAP3K5 MAP3K7 MAPK1 MAPK13 MAPK14 MAPK3 MAPK6 MAPK8 MAPK9 MBP MCM2 MCM3 MCM6 MCM7 MDC1 MDFI MDM2 MED1 MED26 MED28 MED31 MEPCE MGMT MLH1 MME MMS19 MRE11 MRPL58 MSH2 MSN MTA2 MTOR MYBBP1A MYC MYH9 MYOD1 NAP1L1 NBR1 NCOA1 NCOA3 NCOA6 NCOR1 NCOR2 NCSTN NDRG1 NEDD4 NEDD4L NEDD8 NFKB1 NFKBIA NHERF1 NIF3L1 NONO NOP2 NOP56 NOP58 NOS2 NOTCH1 NPM1 NR3C1 NR4A1 NRF1 NSD2 NUB1 NUCLEOLIN NUDT21 NXF1 OXSR1 P4HB PA2G4 PABPC1 PABPC4 PAK1 PAN2 PARP1 PAXIP1 PBK PCBP1 PCBP2 PCK1 PCNA PDCD6IP PDIA3 PFDN1 PGR PHB1 PHB2 PHGDH PHKG2 PIAS1 PIAS4 PIK3R1 PIK3R2 PIN1 PKM PLCG1 PLK1 PLSCR1 PML POLR2A POLR2B POLR2C POLR2E POT1 PPARG PPP1CA PPP1CC PPP2CA PPP2CB PPP2R1A PRDX1 PRKAA1 PRKACA PRKACB PRKAR1A PRKCA PRKCD PRKCZ PRKDC PRKN PRMT1 PRMT5 PRMT6 PRPF19 PRPF3 PRPF40A PRPF6 PRPF8 PSEN1 PSMA1 PSMA2 PSMA3 PSMA4 PSMA5 PSMA6 PSMA7 PSMB1 PSMB2 PSMB3 PSMB4 PSMB5 PSMC1 PSMC2 PSMC3 PSMC4 PSMC5 PSMC6 PSMD1 PSMD11 PSMD12 PSMD13 PSMD2 PSMD3 PSMD4 PSMD7 PSMD8 PSME3 PTBP1 PTEN PTK2 PTN PTPN11 PUF60 RAC1 RACK1 RAD21 RAD23A RAD23B RAE1 RAF1 RAN RANBP2 RANBP9 RANGAP1 RARA RB1 RBBP4 RBBP7 RBL1 RBM14 RBM39 RBMX RBX1 RCC1 RELA RHOA RIOK2 RNF11 RNF2 RNPS1 RPA1 RPA2 RPL10 RPL10A RPL10L RPL11 RPL12 RPL13 RPL14 RPL15 RPL17 RPL18 RPL18A RPL19 RPL21 RPL22 RPL23 RPL23A RPL24 RPL27 RPL27A RPL29 RPL3 RPL30 RPL31 RPL32 RPL35 RPL36 RPL37A RPL38 RPL4 RPL5 RPL6 RPL7 RPL7A RPL8 RPL9 RPLP0 RPLP1 RPLP2 RPS10 RPS11 RPS12 RPS13 RPS14 RPS15 RPS15A RPS16 RPS17 RPS18 RPS19 RPS2 RPS20 RPS21 RPS23 RPS24 RPS25 RPS26 RPS27 RPS27A RPS27L RPS28 RPS29 RPS3 RPS3A RPS4X RPS5 RPS6 RPS6KA1 RPS7 RPS8 RPS9 RPSA RUNX1 RUVBL1 RUVBL2 RXRA S100A9 SAFB SAP18 SART1 SERBP1 SERPINH1 SET SETDB1 SF1 SF3A1 SF3A2 SF3B1 SF3B2 SF3B3 SF3B4 SFN SFPQ SH3KBP1 SHC1 SIAH1 SIN3A SIRT1 SIRT2 SIRT3 SIRT5 SIRT7 SKIL SKP1 SKP2 SLC25A3 SLC25A5 SLC25A6 SMAD1 SMAD2 SMAD3 SMAD4 SMAD7 SMAD9 SMARCA2 SMARCA4 SMARCA5 SMARCAD1 SMARCB1 SMARCC1 SMARCC2 SMARCD1 SMARCE1 SMC1A SMC3 SMN1 SMURF1 SMURF2 SNCA SND1 SNRNP200 SNRNP70 SNRPA1 SNRPB SNRPD1 SNRPD2 SNRPD3 SNU13 SNW1 SOX2 SP1 SPP1 SPTAN1 SPTBN1 SQSTM1 SRC SRPK1 SRPK2 SRRM1 SRRM2 SRSF1 SRSF2 SRSF3 SRSF5 SRSF7 SSBP1 SSRP1 STAT1 STAT3 STK24 STK25 STK26 STK3 STK4 STUB1 SUMO1 SUMO2 SUMO3 SUMO4 SUPT16H SUPT5H SUV39H1 SUZ12 SYK SYNCRIP TAB1 TAB2 TADA2A TAF9 TARDBP TAT TBK1 TBP TCERG1 TCF3 TCP1 TERF1 TERF2 TERF2IP TFAP4 TGFBR1 THRA THRAP3 TINF2 TK1 TLE1 TNFRSF1A TOLLIP TOP1 TP53 TP53BP1 TP53RK TP63 TP73 TPR TRA2B TRAF2 TRAF3 TRAF6 TRIM27 TRIM28 TRRAP TSC22D1 TSG101 TSR1 TUBA1A TUBA1B TUBA1C TUBB TUBB2A TUBB3 TUBB4B TUFM U2AF1 U2AF2 UBA1 UBASH3B UBC UBD UBE2D1 UBE2D2 UBE2D3 UBE2D4 UBE2E1 UBE2E3 UBE2H UBE2I UBE2K UBE2L3 UBE2N UBE2V1 UBE3A UBL4A UBQLN1 UBQLN4 UBR5 UBXN1 UBXN7 UCHL5 UNC119 UPF1 UPF2 USP11 USP15 USP2 USP21 USP39 USP4 USP7 USP9X UTP14A VAV1 VCAM1 VCL VCP VDR VHL VIM VTN WDR48 WDR5 WDR77 XIAP XPO1 XRCC5 XRCC6 YAP1 YBX1 YBX3 YWHAB YWHAE YWHAG YWHAH YWHAQ YWHAZ YY1 ZBTB16 ZNRD2

Column: pone.0130743.s007.xls-Top_5-Unnamed_11
Genes (804): ABCF1 ABL1 ACACA ACIN1 ACTA1 ACTA2 ACTB ACTBL2 ACTG1 ACTL6A ACTN1 ACTN4 ADAR ADRB2 AGO2 AGO4 AHCYL1 AIFM1 AIMP2 AKT1 ALB ALDOA ALYREF ANXA2 ANXA7 AP2M1 APC APEX1 APP AR ARRB1 ARRB2 ATAD3A ATF2 ATM ATP2A2 ATP5F1A ATP5F1B ATP5F1C ATXN1 ATXN2L AURKA AURKB BAG2 BAG3 BARD1 BCLAF1 BLM BMI1 BRCA1 BTRC C1QBP CAD CALM1 CALR CALU CAMK1 CAND1 CANX CARM1 CAV1 CBL CBX3 CBX5 CCAR2 CCNB1 CCND1 CCNE1 CCT2 CCT3 CCT4 CCT5 CCT6A CCT7 CCT8 CD4 CD81 CDC37 CDC5L CDH1 CDK1 CDK2 CDK4 CDK5 CDK9 CDKN1A CDKN1B CDKN2A CEBPA CEBPB CFL1 CFTR CHD3 CHD4 CHEK1 CHUK CIRBP CLNS1A CLTC COP1 COPS2 COPS3 COPS4 COPS5 COPS6 COPS7A CPSF6 CREB1 CREBBP CRK CSE1L CSK CSNK1A1 CSNK1E CSNK2A1 CSNK2A2 CSNK2B CTBP1 CTNNB1 CTPS1 CUL1 CUL2 CUL3 CUL4A CUL4B CUL5 DARS1 DAXX DAZAP1 DCD DCUN1D1 DDB1 DDX1 DDX17 DDX18 DDX21 DDX39B DDX3X DDX5 DDX56 DDX6 DEK DHX15 DHX30 DHX9 DLG4 DNAJA1 DNAJA2 DNMT1 DYNC1H1 DYNLL1 E2F1 ECPAS ECT2 EED EEF1A1 EEF1A2 EEF1B2 EEF1D EEF1G EEF2 EEF2K EFTUD2 EGFR EIF2AK2 EIF2S1 EIF3A EIF3B EIF3C EIF3D EIF3E EIF3F EIF3I EIF3L EIF4A1 EIF4A3 EIF4B EIF4G1 EIF6 ELAVL1 ELOB EMD ENO1 EP300 EPAS1 EPRS1 EPS15 ERH ESR1 ESR2 EWSR1 EZH2 FAF1 FASN FAU FBL FBXO25 FBXO6 FKBP8 FLNA FN1 FOS FTSJ3 FUBP1 FUS G3BP1 G3BP2 GAPDH GCN1 GFAP GNL3 GRB2 GRK2 GRK5 GSK3B GTF2I GTF3C1 GTPBP4 H1-10 H1-2 H1-3 H2AC20 H2AX H2BC21 H3-4 H3C1 H4C1 H4C14 H4C16 HCFC1 HDAC1 HDAC11 HDAC2 HDAC3 HDAC4 HDAC5 HDAC6 HDAC7 HDGF HECW2 HGS HIF1A HMGA1 HNRNPA0 HNRNPA1 HNRNPA2B1 HNRNPA3 HNRNPAB HNRNPC HNRNPD HNRNPDL HNRNPF HNRNPH1 HNRNPH2 HNRNPH3 HNRNPK HNRNPL HNRNPM HNRNPR HNRNPU HNRNPUL1 HP1BP3 HSF1 HSP90AA1 HSP90AB1 HSP90B1 HSPA1A HSPA1B HSPA1L HSPA2 HSPA4 HSPA5 HSPA8 HSPA9 HSPB1 HSPD1 HSPH1 HTT HUWE1 IARS1 ICAM1 IGBP1 IGF2BP1 IGF2BP3 IGSF8 IK IKBKB IKBKG IL7R ILF2 ILF3 ILK IMMT INPPL1 IQCB1 IQGAP1 IRAK1 IRS4 ISG15 ITCH ITGA4 JUN JUP KARS1 KAT2A KAT2B KAT5 KDM1A KHDRBS1 KHSRP KPNA1 KPNA2 KPNB1 KRT1 KRT10 KRT14 KRT18 KRT2 KRT5 KRT9 LARP1 LATS2 LDHA LDHB LGALS3BP LMNA LMNB1 LRIF1 LRPPRC LRRK2 LUC7L2 LUC7L3 LYAR LYN MACROH2A1 MAGOH MAP1LC3A MAP3K7 MAPK1 MAPK13 MAPK14 MAPK6 MAPK8 MATR3 MCM2 MCM3 MCM4 MCM5 MCM6 MCM7 MDC1 MDM2 MEPCE MGMT MMS19 MOV10 MRE11 MRPL12 MRPL58 MSH2 MSH6 MSN MTA2 MTHFD1 MTOR MYBBP1A MYC MYH10 MYH9 MYL6 NAP1L1 NBR1 NCBP1 NCOA3 NCOR1 NCOR2 NCSTN NDRG1 NEDD4 NEDD4L NEDD8 NFKB1 NFKBIA NHERF1 NIFK NOLC1 NONO NOP2 NOP56 NOP58 NOS2 NOTCH1 NPM1 NR3C1 NRF1 NSD2 NSUN2 NUB1 NUCLEOLIN NUDT21 NUMA1 NUP93 NXF1 OXSR1 P4HB PA2G4 PABPC1 PABPC4 PAK1 PAN2 PARP1 PAXIP1 PBK PCBP1 PCBP2 PCK1 PCNA PDCD6IP PDIA6 PGAM5 PGK1 PHB1 PHB2 PHGDH PHKG2 PIAS1 PIAS4 PIK3R1 PIK3R2 PIN1 PKM PLEC PLK1 PML POLR2A POLR2B POLR2C POLR2E POT1 PPARG PPIA PPP1CA PPP1CC PPP2CA PPP2R1A PRDX1 PRDX2 PRDX3 PRKAA1 PRKACA PRKACB PRKCD PRKDC PRKN PRMT1 PRMT5 PRPF19 PRPF3 PRPF40A PRPF6 PRPF8 PSMA1 PSMA2 PSMA3 PSMA4 PSMA5 PSMA6 PSMA7 PSMB1 PSMB2 PSMB3 PSMB4 PSMB5 PSMB6 PSMC1 PSMC2 PSMC3 PSMC4 PSMC5 PSMC6 PSMD1 PSMD11 PSMD12 PSMD13 PSMD2 PSMD3 PSMD4 PSMD7 PSMD8 PTBP1 PTGES3 PTK2 PTMA PUF60 PYM1 QPCT RAC1 RACK1 RAD21 RAD23A RAD23B RAD50 RAE1 RAF1 RALY RAN RANBP2 RARA RARS1 RB1 RBBP4 RBBP7 RBM14 RBM39 RBM4 RBM8A RBMX RBX1 RELA RIOK2 RNF2 RNPS1 RPA1 RPA2 RPL10 RPL10A RPL10L RPL11 RPL12 RPL13 RPL13A RPL14 RPL15 RPL17 RPL18 RPL18A RPL19 RPL21 RPL22 RPL23 RPL23A RPL24 RPL26 RPL27 RPL27A RPL28 RPL29 RPL3 RPL30 RPL31 RPL32 RPL35 RPL36 RPL36A RPL37A RPL38 RPL4 RPL5 RPL6 RPL7 RPL7A RPL8 RPL9 RPLP0 RPLP1 RPLP2 RPN1 RPS10 RPS11 RPS12 RPS13 RPS14 RPS15 RPS15A RPS16 RPS17 RPS18 RPS19 RPS2 RPS20 RPS21 RPS23 RPS24 RPS25 RPS26 RPS27 RPS27A RPS27L RPS28 RPS29 RPS3 RPS3A RPS4X RPS5 RPS6 RPS6KA1 RPS7 RPS8 RPS9 RPSA RRP1B RRS1 RSL1D1 RUVBL1 RUVBL2 RXRA S100A9 SAFB SAP18 SART1 SART3 SDHA SERBP1 SET SETDB1 SF1 SF3A1 SF3A2 SF3A3 SF3B1 SF3B2 SF3B3 SF3B4 SF3B6 SFN SFPQ SH3KBP1 SHC1 SIN3A SIRT1 SIRT7 SKP1 SKP2 SLC25A3 SLC25A5 SLC25A6 SMAD2 SMAD3 SMAD4 SMARCA2 SMARCA4 SMARCA5 SMARCAD1 SMARCB1 SMARCC1 SMARCC2 SMC1A SMC3 SMN1 SMURF1 SNCA SND1 SNRNP200 SNRNP70 SNRPA SNRPA1 SNRPB SNRPC SNRPD1 SNRPD2 SNRPD3 SNRPE SNRPF SNU13 SNW1 SON SOX2 SP1 SPTAN1 SPTBN1 SQSTM1 SRC SRP14 SRPK1 SRPK2 SRRM1 SRRM2 SRSF1 SRSF2 SRSF3 SRSF4 SRSF5 SRSF6 SRSF7 SRSF9 SSB SSBP1 SSRP1 STAT1 STAT3 STAU1 STIP1 STK24 STK25 STK26 STK3 STK4 STUB1 SUMO1 SUMO2 SUMO3 SUMO4 SUPT16H SUPT5H SUZ12 SYNCRIP TADA2A TAF15 TARDBP TARS1 TAT TBP TCERG1 TCF3 TCP1 TERF1 TERF2 TERF2IP TFG TGFBR1 TGM2 THRAP3 TIMM50 TK1 TOP1 TOP2A TP53 TP53BP1 TP53RK TP63 TP73 TPR TRA2A TRA2B TRAF2 TRAF6 TRAP1 TRIM28 TRRAP TSR1 TUBA1A TUBA1B TUBA1C TUBA4A TUBB TUBB2A TUBB2B TUBB3 TUBB4B TUBB6 TUFM TXN U2AF1 U2AF2 UBA1 UBASH3B UBB UBC UBD UBE2D1 UBE2D2 UBE2D3 UBE2I UBE2L3 UBE2M UBE2N UBE3A UBL4A UBQLN1 UBR5 UBXN1 UBXN7 UCHL5 UPF1 USP11 USP15 USP39 USP7 USP9X UTP14A VCAM1 VCL VCP VDAC2 VHL VIM VRK1 WDR5 WDR77 XIAP XPO1 XRCC5 XRCC6 YAP1 YBX1 YBX3 YWHAB YWHAE YWHAG YWHAH YWHAQ YWHAZ YY1 ZBTB16

Column: pone.0130743.s007.xls-Top_5-Unnamed_12
Genes (804): ABCF1 ABL1 ACACA ACIN1 ACTA1 ACTA2 ACTB ACTBL2 ACTG1 ACTL6A ACTN1 ACTN4 ADAR ADRB2 AGO2 AGO4 AHCYL1 AIFM1 AIMP2 AKT1 ALB ALDOA ALYREF ANXA2 ANXA7 AP2M1 APC APEX1 APP AR ARRB1 ARRB2 ATAD3A ATF2 ATM ATP2A2 ATP5F1A ATP5F1B ATP5F1C ATXN1 ATXN2L AURKA AURKB BAG2 BAG3 BARD1 BCLAF1 BLM BMI1 BRCA1 BTRC C1QBP CAD CALM1 CALR CALU CAMK1 CAND1 CANX CARM1 CAV1 CBL CBX3 CBX5 CCAR2 CCNB1 CCND1 CCNE1 CCT2 CCT3 CCT4 CCT5 CCT6A CCT7 CCT8 CD4 CD81 CDC37 CDC5L CDH1 CDK1 CDK2 CDK4 CDK5 CDK9 CDKN1A CDKN1B CDKN2A CEBPA CEBPB CFL1 CFTR CHD3 CHD4 CHEK1 CHUK CIRBP CLNS1A CLTC COP1 COPS2 COPS3 COPS4 COPS5 COPS6 COPS7A CPSF6 CREB1 CREBBP CRK CSE1L CSK CSNK1A1 CSNK1E CSNK2A1 CSNK2A2 CSNK2B CTBP1 CTNNB1 CTPS1 CUL1 CUL2 CUL3 CUL4A CUL4B CUL5 DARS1 DAXX DAZAP1 DCD DCUN1D1 DDB1 DDX1 DDX17 DDX18 DDX21 DDX39B DDX3X DDX5 DDX56 DDX6 DEK DHX15 DHX30 DHX9 DLG4 DNAJA1 DNAJA2 DNMT1 DYNC1H1 DYNLL1 E2F1 ECPAS ECT2 EED EEF1A1 EEF1A2 EEF1B2 EEF1D EEF1G EEF2 EEF2K EFTUD2 EGFR EIF2AK2 EIF2S1 EIF3A EIF3B EIF3C EIF3D EIF3E EIF3F EIF3I EIF3L EIF4A1 EIF4A3 EIF4B EIF4G1 EIF6 ELAVL1 ELOB EMD ENO1 EP300 EPAS1 EPRS1 EPS15 ERH ERMAP ESR1 ESR2 EWSR1 EZH2 FAF1 FASN FAU FBL FBXO25 FBXO6 FKBP8 FLNA FN1 FOS FTSJ3 FUBP1 FUS G3BP1 G3BP2 GAPDH GCN1 GFAP GNL3 GRB2 GRK2 GRK5 GSK3B GTF2I GTF3C1 GTPBP4 H1-10 H1-2 H1-3 H2AC20 H2AX H2BC21 H3-4 H3C1 H4C1 H4C14 H4C16 HCFC1 HDAC1 HDAC11 HDAC2 HDAC3 HDAC4 HDAC5 HDAC6 HDAC7 HDGF HECW2 HGS HIF1A HMGA1 HNRNPA0 HNRNPA1 HNRNPA2B1 HNRNPA3 HNRNPAB HNRNPC HNRNPD HNRNPDL HNRNPF HNRNPH1 HNRNPH2 HNRNPH3 HNRNPK HNRNPL HNRNPM HNRNPR HNRNPU HNRNPUL1 HP1BP3 HSF1 HSP90AA1 HSP90AB1 HSP90B1 HSPA1A HSPA1B HSPA1L HSPA2 HSPA4 HSPA5 HSPA8 HSPA9 HSPB1 HSPD1 HSPH1 HTT HUWE1 IARS1 ICAM1 IGBP1 IGF2BP1 IGF2BP3 IGSF8 IK IKBKB IKBKG IL7R ILF2 ILF3 ILK IMMT INPPL1 IQCB1 IQGAP1 IRAK1 IRS4 ISG15 ITCH ITGA4 JUN JUP KARS1 KAT2A KAT2B KAT5 KDM1A KHDRBS1 KHSRP KPNA1 KPNA2 KPNB1 KRT1 KRT10 KRT14 KRT18 KRT2 KRT5 KRT9 LARP1 LATS2 LDHA LDHB LGALS3BP LMNA LMNB1 LRIF1 LRPPRC LRRK2 LUC7L2 LUC7L3 LYAR LYN MACROH2A1 MAGOH MAP1LC3A MAP3K7 MAPK1 MAPK13 MAPK14 MAPK6 MAPK8 MATR3 MCM2 MCM3 MCM4 MCM5 MCM6 MCM7 MDC1 MDM2 MEPCE MGMT MMS19 MOV10 MRE11 MRPL12 MRPL58 MSH2 MSH6 MSN MTA2 MTHFD1 MTOR MYBBP1A MYC MYH10 MYH9 MYL6 NAP1L1 NBR1 NCBP1 NCOA3 NCOR1 NCOR2 NCSTN NDRG1 NEDD4 NEDD4L NEDD8 NFKB1 NFKBIA NHERF1 NIFK NOLC1 NONO NOP2 NOP56 NOP58 NOS2 NOTCH1 NPM1 NR3C1 NRF1 NSD2 NSUN2 NUB1 NUCLEOLIN NUDT21 NUMA1 NUP93 NXF1 OXSR1 P4HB PA2G4 PABPC1 PABPC4 PAK1 PAN2 PARP1 PAXIP1 PBK PCBP1 PCBP2 PCK1 PCNA PDCD6IP PDIA6 PGAM5 PGK1 PHB1 PHB2 PHGDH PHKG2 PIAS1 PIAS4 PIK3R1 PIK3R2 PIN1 PKM PLEC PLK1 PML POLR2A POLR2B POLR2C POLR2E POT1 PPARG PPIA PPP1CA PPP1CC PPP2CA PPP2R1A PRDX1 PRDX2 PRDX3 PRKAA1 PRKACA PRKACB PRKCD PRKDC PRKN PRMT1 PRMT5 PRPF19 PRPF3 PRPF40A PRPF6 PRPF8 PSMA1 PSMA2 PSMA3 PSMA4 PSMA5 PSMA6 PSMA7 PSMB1 PSMB2 PSMB3 PSMB4 PSMB5 PSMB6 PSMC1 PSMC2 PSMC3 PSMC4 PSMC5 PSMC6 PSMD1 PSMD11 PSMD12 PSMD13 PSMD2 PSMD3 PSMD4 PSMD7 PSMD8 PTBP1 PTGES3 PTK2 PTMA PUF60 PYM1 RAC1 RACK1 RAD21 RAD23A RAD23B RAD50 RAE1 RAF1 RALY RAN RANBP2 RARA RARS1 RB1 RBBP4 RBBP7 RBM14 RBM39 RBM4 RBM8A RBMX RBX1 RELA RIOK2 RNF2 RNPS1 RPA1 RPA2 RPL10 RPL10A RPL10L RPL11 RPL12 RPL13 RPL13A RPL14 RPL15 RPL17 RPL18 RPL18A RPL19 RPL21 RPL22 RPL23 RPL23A RPL24 RPL26 RPL27 RPL27A RPL28 RPL29 RPL3 RPL30 RPL31 RPL32 RPL35 RPL36 RPL36A RPL37A RPL38 RPL4 RPL5 RPL6 RPL7 RPL7A RPL8 RPL9 RPLP0 RPLP1 RPLP2 RPN1 RPS10 RPS11 RPS12 RPS13 RPS14 RPS15 RPS15A RPS16 RPS17 RPS18 RPS19 RPS2 RPS20 RPS21 RPS23 RPS24 RPS25 RPS26 RPS27 RPS27A RPS27L RPS28 RPS29 RPS3 RPS3A RPS4X RPS5 RPS6 RPS6KA1 RPS7 RPS8 RPS9 RPSA RRP1B RRS1 RSL1D1 RUVBL1 RUVBL2 RXRA S100A9 SAFB SAP18 SART1 SART3 SDHA SERBP1 SET SETDB1 SF1 SF3A1 SF3A2 SF3A3 SF3B1 SF3B2 SF3B3 SF3B4 SF3B6 SFN SFPQ SH3KBP1 SHC1 SIN3A SIRT1 SIRT7 SKP1 SKP2 SLC25A3 SLC25A5 SLC25A6 SMAD2 SMAD3 SMAD4 SMARCA2 SMARCA4 SMARCA5 SMARCAD1 SMARCB1 SMARCC1 SMARCC2 SMC1A SMC3 SMN1 SMURF1 SNCA SND1 SNRNP200 SNRNP70 SNRPA SNRPA1 SNRPB SNRPC SNRPD1 SNRPD2 SNRPD3 SNRPE SNRPF SNU13 SNW1 SON SOX2 SP1 SPTAN1 SPTBN1 SQSTM1 SRC SRP14 SRPK1 SRPK2 SRRM1 SRRM2 SRSF1 SRSF2 SRSF3 SRSF4 SRSF5 SRSF6 SRSF7 SRSF9 SSB SSBP1 SSRP1 STAT1 STAT3 STAU1 STIP1 STK24 STK25 STK26 STK3 STK4 STUB1 SUMO1 SUMO2 SUMO3 SUMO4 SUPT16H SUPT5H SUZ12 SYNCRIP TADA2A TAF15 TARDBP TARS1 TAT TBP TCERG1 TCF3 TCP1 TERF1 TERF2 TERF2IP TFG TGFBR1 TGM2 THRAP3 TIMM50 TK1 TOP1 TOP2A TP53 TP53BP1 TP53RK TP63 TP73 TPR TRA2A TRA2B TRAF2 TRAF6 TRAP1 TRIM28 TRRAP TSR1 TUBA1A TUBA1B TUBA1C TUBA4A TUBB TUBB2A TUBB2B TUBB3 TUBB4B TUBB6 TUFM TXN U2AF1 U2AF2 UBA1 UBASH3B UBB UBC UBD UBE2D1 UBE2D2 UBE2D3 UBE2I UBE2L3 UBE2M UBE2N UBE3A UBL4A UBQLN1 UBR5 UBXN1 UBXN7 UCHL5 UPF1 USP11 USP15 USP39 USP7 USP9X UTP14A VCAM1 VCL VCP VDAC2 VHL VIM VRK1 WDR5 WDR77 XIAP XPO1 XRCC5 XRCC6 YAP1 YBX1 YBX3 YWHAB YWHAE YWHAG YWHAH YWHAQ YWHAZ YY1 ZBTB16

Column: pone.0130743.s007.xls-Top_5-Unnamed_13
Genes (805): A2M ABL1 ACD ACIN1 ACTA1 ACTB ACTG1 ACTN1 ACTR8 ACVR1B ACVR2A ADGRB1 ADK ADRB2 ADRM1 AGO2 AGO4 AGR3 AICDA AKT1 AKT2 ALB AMFR AMIGO2 ANKRD28 ANXA2 ANXA7 AP2M1 APBB1 APC APOA1 APOB APOE APP APPBP2 AR ARF1 ARIH2 ARRB1 ARRB2 ATF2 ATF4 ATL1 ATM ATN1 ATP13A2 ATP4A ATP5F1C ATXN1 ATXN1L ATXN3 ATXN7 AURKA AURKB BAG3 BAG6 BANF1 BARD1 BCAN BCL10 BCL2 BCL2L1 BCL6 BLM BMI1 BMPR1B BMPR2 BRCA1 BTK BTRC C1QBP C3 CACNA1A CALCOCO2 CALM1 CALR CAMK2G CAND1 CANX CAPN1 CASK CASP1 CASP10 CASP8 CAV1 CBL CBX1 CBX3 CBX4 CBX5 CBX6 CCDC85B CCL2 CCNA1 CCR5 CCT5 CD59 CD81 CDC20 CDC27 CDC37 CDC42 CDC50A CDC5L CDK1 CDK11A CDK2 CDK4 CDK5 CDK6 CDK7 CDK9 CDKN1A CDKN2A CEBPA CEBPB CENPA CEP350 CEP55 CERS2 CFH CFTR CHD3 CHEK1 CHRNA1 CHUK CIAPIN1 CIRBP CLGN CLIC1 CLN5 CLN8 CLTC CLU COIL COL1A1 COPB1 COPG1 COPS5 COPS6 CPNE1 CPT2 CR2 CREB1 CREB3L4 CREBBP CRHR2 CRK CRKL CRYAB CSK CSNK1A1 CSNK1E CSNK2A1 CSNK2A2 CSNK2B CTBP1 CTBP2 CTDSPL CTNNB1 CTTN CUL1 CUL2 CUL3 CUL4A CUL4B CUL5 CYB5A CYFIP2 CYP2E1 DAG1 DAXX DAZAP2 DCC DCUN1D1 DDB1 DDIT3 DDX1 DDX5 DHX9 DIABLO DISC1 DLG1 DLG3 DLG4 DLL1 DMBT1 DNM1L DNMT1 DNMT3A DPM1 DRD4 DVL2 DYNC1H1 DYNLL1 DYRK1A DYRK1B E2F1 E2F4 ECT2 EDF1 EED EEF1A1 EEF1D EEF1G EGFR EHMT2 EIF2AK2 EIF2B1 EIF3H EIF4A3 EIF6 ELAVL1 ELOB ELOC EMD EP300 EPS15 EPS8 ERBB2 ERBIN ERH ERVW-1 ESR1 ESRRA ETV5 EWSR1 EZH2 EZR FANCA FAS FASLG FBP1 FBXO25 FBXO6 FBXW7 FEZ1 FGFR3 FLNA FLNC FN1 FOS FOXJ1 FSHR FUS FXR2 FYN GABARAP GABARAPL2 GABRB1 GADD45A GAGE5 GAPDH GEM GFI1B GK GLP1R GNAI1 GNAI2 GNAQ GNB1 GNB2 GNB4 GOPC GORAB GPRASP1 GRB2 GRHPR GRIP1 GRK2 GRK5 GSK3B GTF2I H2AX H2BC21 H3-4 H3C1 H4C1 HAX1 HCFC1 HCK HDAC1 HDAC11 HDAC2 HDAC3 HDAC4 HDAC5 HDAC6 HDAC7 HDAC8 HDAC9 HDGF HECW2 HERPUD1 HGS HIF1A HIPK2 HIVEP1 HLA-C HLA-E HMGB1 HNRNPA1 HNRNPC HNRNPD HNRNPK HNRNPM HNRNPR HNRNPU HOXA1 HOXB9 HSP90AA1 HSP90AB1 HSPA1A HSPA1L HSPA4 HSPA5 HSPA8 HSPA9 HSPB1 HSPD1 HTT HUS1 IGBP1 IGF1R IGFBP7 IKBIP IKBKB IKBKG IL10RB IL1A IL1RAP IL23A ILF2 ILF3 ILK IMMT IMPACT INSR IQCB1 IRAK1 IRAK2 IRF7 ISG15 ITCH ITGA4 ITGA7 ITGB1 ITSN1 ITSN2 JAK1 JAK2 JMJD6 JUN JUP KAT2A KAT2B KAT5 KCNB1 KCNJ11 KDM1A KDM5B KEAP1 KHDRBS1 KIFBP KLHL12 KLRD1 KNG1 KPNA2 KPNB1 KRAS KRT1 KRT15 LARS2 LATS2 LCK LDB1 LGALS3BP LGR4 LIG4 LMNA LNX1 LNX2 LRIF1 LRP1 LRP2 LRP6 LRRK2 LSM7 LUC7L2 LYAR LYN LZTR1 MACF1 MAGEA11 MAGED1 MAGOH MAP1LC3A MAP3K7 MAP4K2 MAPK1 MAPK14 MAPK3 MAPK6 MAPK7 MAPK8 MAPK8IP2 MBP MC4R MCM2 MCM6 MCM7 MDC1 MDFI MDM2 MECP2 MEP1A MEP1B MEPCE MGMT MGRN1 MLH1 MME MMP14 MMP2 MMP9 MMS19 MPG MRPL58 MTA2 MUC5B MYC MYCBP MYD88 NAA38 NAF1 NBR1 NCOA3 NCOR1 NDEL1 NDN NEDD4 NEDD4L NEDD8 NEK2 NEK6 NFKB1 NFKBIA NHERF1 NHERF2 NINL NMI NMU NONO NOTCH1 NPM1 NPTX1 NR0B2 NR3C1 NR4A1 NRF1 NRXN1 NUB1 NUCLEOLIN NUDT21 NUDT3 NUP98 NXF1 OGT OTUD4 PABPC1 PAM16 PAN2 PARK7 PARP1 PAX6 PAXIP1 PBX1 PCBD1 PCBP1 PCNA PDCD6IP PDIA3 PDZK1 PEX5 PFDN1 PHAX PIAS4 PICK1 PIK3R1 PIK3R2 PIN1 PKM PLCG1 PLEKHA5 PLK1 PLSCR1 PML POLR2A POMC POR POT1 PPARG PPP1CA PPP1CC PPP2CA PPP2CB PPP2R1A PPP3CA PPP4C PRDX4 PRKAA1 PRKACA PRKACB PRKAR1A PRKAR2A PRKCA PRKCB PRKCD PRKDC PRKN PRMT1 PRMT5 PRMT6 PRNP PRPF40A PSEN1 PSEN2 PSMA1 PSMA3 PSMA7 PSMC3 PSMC5 PSMD11 PSMD4 PSMD5 PSME3 PTEN PTGIR PTK2 PTK2B PTN PTPA PTPN11 PTPN12 PTPN6 RAB27A RAB5A RAB6A RAC1 RACK1 RAD21 RAD23A RAD23B RAD51 RAE1 RAF1 RALA RAN RANBP2 RANBP9 RANGAP1 RARA RB1 RBBP4 RBBP6 RBL2 RBM22 RBPJ RBX1 RC3H1 RCHY1 RELA RGS2 RHOA RIOK2 RIPK1 RLN3 RNF111 RNF115 RNF2 RNPS1 RPA1 RPA2 RPL14 RPL31 RPL8 RPS3 RPS6KB1 RPSA RRP1B RTN4 RUVBL1 RUVBL2 RXFP3 RXRA RYK S100A8 S100A9 S100B SAT1 SBF1 SEC13 SERBP1 SERPINB3 SET SETDB1 SF3A1 SF3A2 SF3B2 SFN SGK1 SGTA SH3GL2 SH3KBP1 SHBG SHC1 SIN3A SIRT1 SIRT2 SIRT3 SIRT5 SIRT7 SKIL SKP1 SMAD1 SMAD2 SMAD3 SMAD4 SMAD9 SMARCA4 SMARCA5 SMARCAD1 SMARCB1 SMC1A SMC3 SMN1 SMURF1 SMURF2 SNAP23 SNCA SNCAIP SND1 SNRNP70 SNRPD3 SNTA1 SNW1 SOCS1 SOCS3 SOX2 SP1 SPP1 SPRY2 SPTAN1 SQSTM1 SRC SREBF1 SRPK1 SRPK2 SRRM1 SRRM2 SRSF1 SRSF3 SSB STAT1 STAT3 STAT5A STAT6 STK24 STK3 STK4 STUB1 STX1A SUGT1 SULT1E1 SUMO1 SUMO2 SUMO3 SUMO4 SUV39H1 SUV39H2 SUZ12 SYK SYNCRIP SYT1 TAB1 TAB2 TAC1 TADA2A TARDBP TAT TBK1 TBP TCF12 TCF3 TEP1 TERF1 TERF2 TERF2IP TEX11 TFAP2C TFAP4 TFF1 TGFB1 TGFBR1 TGFBR2 TGM2 THBS1 THRA TINF2 TJP1 TK1 TLE1 TLE2 TNFRSF1A TNNT3 TOMM20 TOP1 TP53 TP53BP1 TP63 TP73 TRAF1 TRAF2 TRAF3 TRAF6 TRDN TRIM21 TRIM23 TRIM27 TRIM28 TRIM32 TRIM37 TRIM63 TRIP13 TRIP6 TSC22D1 TSG101 TSSK3 TTN TUBA1A TUBA1B TUBB TUBB3 TUBB4B TXNRD1 U2AF2 UBC UBD UBE2D1 UBE2D2 UBE2D3 UBE2E1 UBE2G2 UBE2H UBE2I UBE2L3 UBE2N UBE2V2 UBE3A UBL4A UBL5 UBQLN1 UBQLN4 UBR5 UCHL5 UIMC1 UPF2 USP15 USP7 UTP14A VCAM1 VCAN VCL VCP VDR VEGFA VHL VIM VKORC1 VPS35 VPS4B VTN WDR5 WWP1 XIAP XPO1 XRCC5 XRCC6 XRN1 YAP1 YBX1 YWHAB YWHAE YWHAG YWHAH YWHAQ YWHAZ YY1 ZBED1 ZBTB16 ZHX1 ZNF24 ZNF423 ZNRD2 ZSCAN1
